Paper: PMC9169495
Gene lists read by software from the paper's tables and supplementary files (Rummagene). Names were converted to human gene symbols, whatever the organism studied; row order is not kept.

Column: cd-21-0813_supplementary_methods_and_figures_suppst1-st10.docx-2-Stat
Caption: Click here for additional data file
Genes (21): ABL1 AMER1 APC BRAF CHD4 CHEK2 EP300 FH FLT1 GATA6 KMT2C KRAS MAP2K1 MST1R MUTYH NF2 PIK3CA PRDM1 PREX2 RAD21 RNF43

Column: cd-21-0813_supplementary_methods_and_figures_suppst1-st10.docx-4-Gene
Caption: Click here for additional data file
Genes (10): AMER1 APC ATM CTNNB1 FGFR1 KRAS MYC PIK3CA RNF43 TP53

Column: cd-21-0813_supplementary_methods_and_figures_suppst1-st10.docx-7-ABL1
Caption: Click here for additional data file
Genes (23): AKT1 AKT2 AKT3 ALK APC AR ARAF ARFRP1 ARID1A ARID2 ASXL1 ATM ATR ATRX AURKA AURKB AXL BAP1 BARD1 BCL2 BCL2L2 BCL6 BCOR

Column: cd-21-0813_supplementary_methods_and_figures_suppst1-st10.docx-7-BCORL1
Caption: Click here for additional data file
Genes (23): BLM BRAF BRCA1 BRCA2 BRIP1 BTK CARD11 CBFB CBL CCND1 CCND2 CCND3 CCNE1 CD79A CD79B CDC73 CDH1 CDK12 CDK4 CDK6 CDK8 CDKN1B CDKN2A

Column: cd-21-0813_supplementary_methods_and_figures_suppst1-st10.docx-7-CDKN2B
Caption: Click here for additional data file
Genes (22): CDKN2C CEBPA CHEK1 CHEK2 CIC CREBBP CRKL CRLF2 CSF1R CTCF CTNNA1 CTNNB1 DAXX DDR2 DNMT3A DOT1L EGFR EP300 EPHA3 EPHA5 EPHB1 ERBB2

Column: cd-21-0813_supplementary_methods_and_figures_suppst1-st10.docx-7-ERBB3
Caption: Click here for additional data file
Genes (22): ERBB4 ERG ESR1 EZH2 FANCA FANCC FANCD2 FANCE FANCF FANCG FANCL FBXW7 FGF10 FGF14 FGF19 FGF23 FGF3 FGF4 FGF6 FGFR1 FGFR2 TENT5C

Column: cd-21-0813_supplementary_methods_and_figures_suppst1-st10.docx-7-FGFR3
Caption: Click here for additional data file
Genes (22): ADGRA2 FGFR4 FLT1 FLT3 FLT4 FOXL2 GATA1 GATA2 GATA3 GNA11 GNA13 GNAQ GNAS GRIN2A GSK3B HGF HRAS IDH1 IDH2 IGF1R IKBKE IKZF1

Column: cd-21-0813_supplementary_methods_and_figures_suppst1-st10.docx-7-IL7R
Caption: Click here for additional data file
Genes (22): INHBA IRF4 IRS2 JAK1 JAK2 JAK3 JUN KDM5A KDM5C KDM6A KDR KEAP1 KIT KLHL6 KRAS LRP1B MAP2K1 MAP2K2 MAP2K4 MAP3K1 MCL1 MDM2

Column: cd-21-0813_supplementary_methods_and_figures_suppst1-st10.docx-7-MDM4
Caption: Click here for additional data file
Genes (22): KMT2A MED12 MEF2B MEN1 MET MITF MLH1 MPL MRE11 MSH2 MSH6 MTOR MUTYH MYC MYCL MYCN MYD88 NF1 NF2 NFE2L2 NFKBIA NKX2-1

Column: cd-21-0813_supplementary_methods_and_figures_suppst1-st10.docx-7-NOTCH1
Caption: Click here for additional data file
Genes (23): NOTCH2 NPM1 NRAS NTRK1 NTRK2 NTRK3 NUP93 PAK3 PALB2 PAX5 PBRM1 PDGFRA PDGFRB PDK1 PIK3CA PIK3CG PIK3R1 PIK3R2 PPP2R1A PRDM1 PRKAR1A PRKDC PTCH1

Column: cd-21-0813_supplementary_methods_and_figures_suppst1-st10.docx-7-PTEN
Caption: Click here for additional data file
Genes (23): PTPN11 RAD50 RAD51 RAF1 RARA RB1 RET RICTOR RNF43 RPTOR RUNX1 SETD2 SF3B1 SMAD2 SMAD4 SMARCA4 SMARCB1 SMO SOCS1 SOX10 SOX2 SPEN SPOP

Column: cd-21-0813_supplementary_methods_and_figures_suppst1-st10.docx-7-SRC
Caption: Click here for additional data file
Genes (19): CCN6 STAG2 STAT4 STK11 SUFU TET2 TGFBR2 TNFAIP3 TNFRSF14 TOP1 TP53 TSC1 TSC2 TSHR VHL WT1 XPO1 ZNF217 ZNF703

Column: cd-21-0813_supplementary_methods_and_figures_suppst1-st10.docx-9-ABL1
Caption: Click here for additional data file
Genes (31): ARAF AURKB BCORL1 CARD11 CDC73 CDKN2C CSF1R DOT1L ERG FANCG FGF4 FLT4 GATA6 GSK3B IGF2 JAK2 KIT MAGI2 MEN1 MYC NOTCH2 PALB2 PIK3CB PREX2 RAD50 ROS1 SLIT2 SOX2 SUFU TOP1 WT1

Column: cd-21-0813_supplementary_methods_and_figures_suppst1-st10.docx-9-ABL2
Caption: Click here for additional data file
Genes (29): ARFRP1 AXIN1 BLM CBFB CDH1 CEBPA CTCF EGFR ERRFI1 FANCL FGF6 FOXL2 H3-3A IKBKE JAK3 KLHL6 MAP2K1 MET NOTCH3 PIK3CG PRKAR1A PRKN RAD51 RPTOR SMAD2 SOX9 SYK TOP2A XPO1

Column: cd-21-0813_supplementary_methods_and_figures_suppst1-st10.docx-9-ACVR1B
Caption: Click here for additional data file
Genes (30): ARID1A AXL BRAF CBL CDK12 CHD2 CTNNA1 EP300 ESR1 FAS FGFR1 FOXP1 GLI1 HGF IKZF1 JUN MAP2K2 MITF MYCN NPM1 PAX5 PIK3R1 PRKCI RAF1 RUNX1 SMAD3 SPEN TAF1 TP53 ZBTB2

Column: cd-21-0813_supplementary_methods_and_figures_suppst1-st10.docx-9-AKT1
Caption: Click here for additional data file
Genes (28): ARID1B BAP1 BRCA1 CCND1 CDK4 CHD4 CTNNB1 EPHA3 FAT1 FGFR2 FRS2 GNA11 HNF1A IL7R MAP2K4 MLH1 MYD88 NRAS PBRM1 PIK3R2 PRKDC RANBP2 RUNX1T1 SMAD4 SPOP TBX3 TSC1 ZNF217

Column: cd-21-0813_supplementary_methods_and_figures_suppst1-st10.docx-9-AKT2
Caption: Click here for additional data file
Genes (29): ARID2 BARD1 BRCA2 CCND2 CDK6 CHEK1 CUL3 EPHA5 FBXW7 FGFR3 FUBP1 GNA13 HRAS INHBA KDM5A MAP3K1 MPL NF1 NSD1 PDCD1LG2 PLCG2 PRSS8 RARA SDHA SMARCA4 SPTA1 TENT5C TSC2 ZNF703

Column: cd-21-0813_supplementary_methods_and_figures_suppst1-st10.docx-9-AKT3
Caption: Click here for additional data file
Genes (29): ASXL1 BCL2 BRD4 CCND3 CDK8 CHEK2 CYLD EPHA7 FANCA FGF10 FGFR4 GABRA6 GNAQ HSD3B1 INPP4B KDM5C KRAS MCL1 MRE11 NF2 NTRK1 PDGFRA PMS2 PTCH1 RB1 SDHB SMARCB1 SRC TSHR

Column: cd-21-0813_supplementary_methods_and_figures_suppst1-st10.docx-9-ALK
Caption: Click here for additional data file
Genes (30): ATM BCL2L1 BRIP1 CCNE1 CDKN1A CIC DAXX EPHB1 FANCC FGF14 FH GATA1 GNAS HSP90AA1 IRF2 KDM6A LMO1 MDM2 MSH2 NFE2L2 NTRK2 PDGFRB POLD1 PTEN RBM10 SDHC SMO STAG2 TET2 U2AF1

Column: cd-21-0813_supplementary_methods_and_figures_suppst1-st10.docx-9-AMER1_FAM123B
Caption: Click here for additional data file
Genes (30): ADGRA2 ATR BCL2L2 BTG1 CD274 CDKN1B CREBBP DDR2 ERBB2 FANCD2 FGF19 FLCN GATA2 IDH1 IRF4 KDR LRP1B MDM4 MSH6 NFKBIA NTRK3 PDK1 POLE PTPN11 RET SDHD SNCAIP STAT3 TGFBR2 VEGFA

Column: cd-21-0813_supplementary_methods_and_figures_suppst1-st10.docx-9-APC
Caption: Click here for additional data file
Genes (30): ATRX BCL6 BTK CD79A CDKN2A CRKL DICER1 ERBB3 FANCE FGF23 FLT1 GATA3 GRIN2A IDH2 IRS2 KEAP1 LYN MED12 MTOR NKX2-1 NUP93 PIK3C2B PPP2R1A QKI RICTOR SETD2 SOCS1 STAT4 TNFAIP3 VHL

Column: cd-21-0813_supplementary_methods_and_figures_suppst1-st10.docx-9-AR
Caption: Click here for additional data file
Genes (29): AURKA BCOR CCN6 CD79B CDKN2B CRLF2 DNMT3A ERBB4 FANCF FGF3 FLT3 GATA4 GRM3 IGF1R JAK1 KEL LZTR1 MEF2B MUTYH NOTCH1 PAK3 PIK3CA PRDM1 RAC1 RNF43 SF3B1 SOX10 STK11 TNFRSF14

Column: cd-21-0813_supplementary_methods_and_figures_suppst1-st10.docx-11-ABL1
Caption: Click here for additional data file
Genes (33): AR AURKB BCOR BTK CCND2 CDH1 CDKN2C CTCF DDR2 EPHB4 FGF14 FGFR4 GATA4 HDAC1 IKBKE JUN MAP3K1 MERTK MSH6 NBN NPM1 PDGFRB POLD1 PRKN PTEN RAD51D RICTOR SF3B1 SOX2 SYK TENT5C TSC1 XRCC2

Column: cd-21-0813_supplementary_methods_and_figures_suppst1-st10.docx-11-ACVR1B
Caption: Click here for additional data file
Genes (32): ARAF AXIN1 BCORL1 CCND3 CDK12 CEBPA CTNNA1 DIS3 ERBB2 FANCA FGF19 FH GATA6 HGF IKZF1 KDM5A MAP3K13 MET MST1R NF1 NRAS PARP1 PDK1 POLE PTPN11 RAD52 RNF43 SGK1 SOX9 TBX3 TSC2 ZNF217

Column: cd-21-0813_supplementary_methods_and_figures_suppst1-st10.docx-11-AKT1
Caption: Click here for additional data file
Genes (32): ARFRP1 AXL BRAF CCNE1 CDK4 CHEK1 CTNNB1 DNMT3A ERBB3 FANCC FGF23 FLCN GNA11 HNF1A INPP4B KDM5C KRAS MAPK1 MITF MTAP NF2 PARP2 PIK3C2B PPARG PTPRO RAD54L ROS1 SMAD2 SPEN TEK TYRO3 ZNF703

Column: cd-21-0813_supplementary_methods_and_figures_suppst1-st10.docx-11-AKT2
Caption: Click here for additional data file
Genes (33): ARID1A BAP1 BRCA1 CALR CD22 CDK6 CHEK2 CUL3 DOT1L ERBB4 FANCG FGF3 FLT1 GNA13 HRAS IRF2 KDM6A LTK MCL1 MKNK1 MTOR NFE2L2 NT5C2 PARP3 PIK3C2G PPP2R1A QKI RAF1 RPTOR SMAD4 SPOP TET2 U2AF1

Column: cd-21-0813_supplementary_methods_and_figures_suppst1-st10.docx-11-AKT3
Caption: Click here for additional data file
Genes (32): ASXL1 BARD1 BRCA2 CARD11 CDK8 CIC CUL4A EED ERCC4 FANCL FGF4 FLT3 GNAQ HSD3B1 IRF4 KDR LYN MDM2 MLH1 MUTYH NFKBIA NTRK1 PAX5 PIK3CA PPP2R2A RAC1 RARA SDHA SMARCA4 SRC TGFBR2 VEGFA

Column: cd-21-0813_supplementary_methods_and_figures_suppst1-st10.docx-11-ALK
Caption: Click here for additional data file
Genes (33): ATM BCL2 BRD4 CASP8 CD70 CDKN1A CREBBP CXCR4 EGFR ERG FAS FGF6 FOXL2 GNAS ID3 IRS2 KEAP1 MAF MDM4 MPL MYC NKX2-1 NTRK2 PBRM1 PIK3CB PRDM1 RAD21 RB1 SDHB SMARCB1 STAG2 TIPARP VHL

Column: cd-21-0813_supplementary_methods_and_figures_suppst1-st10.docx-11-ALOX12B
Caption: Click here for additional data file
Genes (30): ATR BCL2L1 BRIP1 CBFB CD79A CDKN1B CRKL CYP17A1 EP300 ERRFI1 FBXW7 FGFR1 FUBP1 GRM3 IDH1 JAK1 KEL MED12 MRE11 NOTCH1 NSD2 NTRK3 PIK3R1 PRKAR1A RAD51 RBM10 SDHC SMO STAT3 TNFAIP3

Column: cd-21-0813_supplementary_methods_and_figures_suppst1-st10.docx-11-AMER1_FAM123B
Caption: Click here for additional data file
Genes (31): ATRX BCL2L2 BTG1 CBL CD79B CDKN2A CSF1R DAXX EPHA3 ESR1 FGF10 FGFR2 GABRA6 GSK3B IDH2 JAK2 KIT MEF2B MSH2 MYCN NOTCH2 P2RY8 PIM1 PRKCI RAD51B REL SDHD SNCAIP STK11 TNFRSF14 WT1

Column: cd-21-0813_supplementary_methods_and_figures_suppst1-st10.docx-11-APC
Caption: Click here for additional data file
Genes (33): AURKA BCL6 BTG2 CCND1 CDC73 CDKN2B CSF3R DDR1 EPHB1 EZH2 FGF12 FGFR3 GATA3 H3-3A IGF1R JAK3 KLHL6 MAP2K4 MEN1 MSH3 MYD88 NOTCH3 PALB2 PDGFRA PMS2 PTCH1 RAD51C RET SETD2 SOCS1 SUFU TP53 XPO1
